Paper: PMC11385253
Gene lists read by software from the paper's tables and supplementary files (Rummagene). Names were converted to human gene symbols, whatever the organism studied; row order is not kept.

Column: tcr-13-08-4062.nxml-Table_1-Primer_name
Genes (7): DPH6, GAPDH, DPH7, DPH1, DPH5, DPH2, DPH3
